Source: Rummagene, which extracts columns of genes from supplementary tables. Genes are given as human symbols even where the study used another organism, and not in the table's order.

Genes (35): ANPEP, ANXA1, ANXA11, ANXA3, ANXA4, ANXA5, ANXA6, APOH, APP, ATP1A1, CANX, CD59, CLIC1, DCXR, EHD4, GLS, GRN, HIF3A, HPX, HSPA5, HSPA9, HYOU1, IMMT, LAMP1, LCN2, LMAN2, LONP1, MYH9, PRDX1, PRDX4, RDX, SERPINB1, SERPINB6, TMED9, TPP1
Column: IJN-35-2-253.nxml-Table_2-Gene

Genes (10): APOBEC3A, ATP23, CASP1, FANCG, FNDC1, IL38, IL4I1, ILF3, XRCC3, XRCC5
Column: IJN-35-2-253_S1.pdf-0-IL24; IJN-35-2-253_S1.pdf-2-IL24

Genes (11): ANPEP, ARG2, CYBA, DCXR, ERCC6L2, GLS, LAMP1, NOX4, POLR1G, PRODH2, SLC25A30
Column: IJN-35-2-253_S1.pdf-3-ERCC8

Genes (16): CYBB, DNASE1L1, ELAC1, ELAC2, ENDOG, FEN1, HIF1A, HIF3A, HPX, HSPA5, HSPA9, HYOU1, LCN2, NTHL1, SERPINB1, SGCD
Column: IJN-35-2-253_S1.pdf-4-Unnamed_0; IJN-35-2-253_S1.pdf-6-Unnamed_0

Genes (12): APOH, ATP5F1D, CD28, CD59, CD8B, GRN, LMAN2, NUP62, SERBP1, SERPINA1, SERPINA3, SERPINB6
Column: IJN-35-2-253_S1.pdf-7-TMED9

Genes (13): ANKZF1, ANXA6, ATP2B2, ATP7B, BSG, DNLZ, MMP3, MT3, PODN, TF, TIMP2, ZNF205, ZNF331
Column: IJN-35-2-253_S1.pdf-8-Unnamed_0; IJN-35-2-253_S1.pdf-10-Unnamed_0

Genes (15): ANKZF1, ANXA6, ATP1A1, ATP1B4, ATP2A3, ATP2B2, ATP5IF1, ATP7B, DNLZ, KLK6, MMP3, PODN, ZNF205, ZNF331, ZNF787
Column: IJN-35-2-253_S1.pdf-8-ATP2A1; IJN-35-2-253_S1.pdf-10-ATP2A1

Genes (14): APP, CAPN3, CASP4, CASP8, FOXG1, FOXI1, FOXO1, RUNX1T1, TPP1, TSHZ3, USP48, ZBED8, ZMPSTE24, ZNF511
Column: IJN-35-2-253_S1.pdf-11-ZNF621

Genes (17): ATG4B, BFSP2, CASP3, CLIC1, CMA1, EHD4, FTMT, GPX1, IMMT, LONP1, MYH9, PRDX1, PRDX4, PRSS57, SEPTIN4, SEPTIN5, SFN
Column: IJN-35-2-253_S1.pdf-12-CASP9

Genes (17): ANXA1, ANXA11, ANXA4, ANXA5, ANXA6, APTX, ATXN10, ATXN3, ATXN7, FXN, GJB2, GJB3, GJC3, HPX, MTX2, SNX15, SNX19
Column: IJN-35-2-253_S1.pdf-13-SYBU

Genes (5): ANXA10, COA5, HGF, PPARGC1A, SNAI3
Column: IJN-35-2-253_S1.pdf-14-ANX3

Genes (11): ANXA10, APOA1, CANX, COA5, COL4A4, CSRP3, HGF, PPARGC1A, RDX, SNAI3, STX17
Column: IJN-35-2-253_S1.pdf-14-ANXA3

Genes (16): ANPEP, ANXA1, ANXA11, ANXA4, ANXA5, ANXA6, APOH, ATP1A1, GLS, GRN, HPX, IMMT, LMAN2, LONP1, PRDX1, TPP1
Column: IJN-35-2-253_S1.pdf-15-CD59

Genes (6): ARG2, CASP1, CYBB, IL38, IL4I1, ILF3
Column: IJN-35-2-253_S1.pdf-17-IL24

Genes (10): APOBEC3A, APTX, ATP23, DNASE1L1, ERCC6L2, ERCC8, FANCG, FEN1, SFN, XRCC5
Column: IJN-35-2-253_S1.pdf-18-XRCC3_1

Genes (9): APOH, CD28, CD59, CD8B, GRN, HPX, LMAN2, NUP62, TMED9
Column: IJN-35-2-253_S1.pdf-19-SGCD

Genes (16): ATG4B, CAPN3, CASP3, CASP4, CASP8, CASP9, CMA1, KLK6, PRSS57, SERBP1, SERPINA1, SERPINA3, SERPINB6, TPP1, WFIKKN2, ZMPSTE24
Column: IJN-35-2-253_S1.pdf-20-ANPEP

Genes (12): ATXN7, CSRP3, FOXG1, FOXI1, FOXO1, PPARGC1A, RUNX1T1, TSHZ3, ZBED8, ZNF205, ZNF511, ZNF621
Column: IJN-35-2-253_S1.pdf-21-SNAI3

Genes (15): ATP1B4, DNLZ, ELAC1, ELAC2, ENDOG, HIF3A, HSPA5, HSPA9, HYOU1, MYH9, NOX4, NTHL1, POLR1G, SERPINB1, ZNF787
Column: IJN-35-2-253_S1.pdf-22-ZNF331

Genes (14): ATP1A1, ATP2A3, ATP2B2, ATP5F1D, ATP7B, ATXN10, CYBA, FTMT, FXN, GJC3, GPX1, LCN2, SNX15, SNX19
Column: IJN-35-2-253_S1.pdf-23-SLC25A30

Genes (16): ANXA1, ANXA10, ANXA11, ANXA3, ANXA4, ANXA5, ANXA6, CANX, COA5, GJB2, GJB3, HPX, MTX2, RDX, SNX15, STX17
Column: IJN-35-2-253_S1.pdf-24-ATXN3; IJN-35-2-253_S1.pdf-26-ATXN3

Genes (12): APOA1, APP, ATP2A1, ATP5IF1, BFSP2, CLIC1, EHD4, HGF, IMMT, LONP1, SYBU, USP48
Column: IJN-35-2-253_S1.pdf-25-COL4A4; IJN-35-2-253_S1.pdf-27-COL4A4

Paper: PMC11885957
